Gene lists read by software from the paper's tables and supplementary files (Rummagene). Names were converted to human gene symbols, whatever the organism studied; row order is not kept.

Genes (6): SHBG CRP F13A1 LBP C1QA CD5L
Column: EHF2-4-301-s001.docx-0-Protein_ID
Caption: Table S1. Differentially expressed proteins between HFpEF and HFrEF. Table S2. Annotated transcripts in the male‐specific transcriptomic biomarker panel for HFpEF versus HFrEF. Table S3. Female‐specific proteomic biomarker panel for HFpEF versus HFrEF. Table S4. Molecular and Clinical effects of transcripts and protiens that were noted to be differentially expressed in HFpEF and HFrEF. Figure S1. Eigen‐R2 analysis reveals strong association between transcriptomic data and cellular composition Figure S2. Evidence of cell‐specificity in all differentially expressed transcripts (FDR <0.05; A), or the male‐specific transcriptomic panel (B), for HFpEF versus HFrEF  Click here for additional data file

Genes (14): ZDHHC2 SLC26A8 CD6 DGKA DCXR ST6GAL1 ELOVL7 LGALSL SERINC5 CD3E MPIG6B MMP8 CCDC88C PPBP
Column: EHF2-4-301-s001.docx-1-Gene_Symbol

Genes (7): F9 F13A1 SERPINA4 CFD C8B LGALS3BP C1QA
Column: EHF2-4-301-s001.docx-2-Gene_symbol

Genes (44): VSIG1 TMEM63A ARHGEF12 BNIP3L DGKA TCP11L2 TESPA1 MXI1 MPIG6B PIK3IP1 ITK CCNDBP1 PLCG1 CD3G IL7R TRABD2A STOM RMND5A EEIG1 CCR7 TMEM204 MMP8 YOD1 SERINC5 RNF11 ABCD2 ST6GAL1 LEF1 CD5 SIT1 IGF2BP2 NOP53 KAT2B RIOK3 ELOVL7 CD27 RCAN3 PDK4 CD6 SPOCK2 ZDHHC2 PBX1 LDLRAP1 TCF7
Column: EHF2-4-301.nxml--Gene_symbol
Caption: with FDR < 0.05. T lymphocyte‐specific genes were significantly over‐represented in these transcripts (Figure S**2**)  Annotated differentially expressed transcripts (FDR < 0.05) for HFpEF vs. HFrEFTMEM204PBX1SPOCK2FAM102ACD5LEF1ITKRNF11PIK3IP1NELL2 / LOC100653255 / LOC100653018PDK4SERINC5C6orf25TCF7HIST2H4B / HIST4H4 / HIST2H4A / HIST1H4L / HIST1H4E / HIST1H4B / HIST1H4H / HIST1H4C / HIST1H4J / HIST1H4K / HIST1H4F / HIST1H4D / HIST1H4A / HIST1H4IIL7RCD6RIOK3IGF2BP2TESPA1CD3GVSIG1KAT2BTCP11L2RCAN3BNIP3LLDLRAP1MXI1TRABD2ACCR7MMP8CCNDBP1RMND5AABCD2ZDHHC2STOMDGKAEIF4B / LOC100653227GLTSCR2ARHGEF12CD27YOD1ST6GAL1PLCG1ELOVL7IGHV3‐33TMEM63ASIT1

Paper: PMC5542716
